Source: Rummagene, which extracts columns of genes from supplementary tables. Genes are given as human symbols even where the study used another organism, and not in the table's order.

Genes (11): CDC45, GINS3, GINS4, MCM2, MCM3, MCM4, MCM5, MCM6, MCM7, MRC1, WDHD1
Column: mmc2.xlsx-Sheet1-Unnamed_5
Caption: identified 11 distinct cross-links involving Mrc1 and other subunits of the complex (Figure 2A; **Table S2**)  Table S2Summary of Cross-Links Identified in Cross-Linking Mass Spectrometry Experiments, Related to Figure 2 The quality of the fragment ion assignment is measured by a scoring function (score) (Iacobucci et al., 2018). Briefly, all peptide pairs matching the identified reporter ions are subjected to scoring. The score is determined in relation to the presence and intensity of the DSBU reporter ions, the number and length of peptide backbone ion series, and the number of identified ions related to the spectrum size and the number of possible fragment ions created from a theoretical peptide pair. To correct for random overlaps, features are also calculated for spectra with slightly shifted mass values (Iacobucci et al., 2018). Only peptides used in analysis with a score of ≥60 are shown

Genes (10): CDC45, GINS3, MCM2, MCM3, MCM4, MCM5, MCM6, MCM7, MRC1, WDHD1
Column: mmc2.xlsx-Sheet1-Unnamed_11

Paper: PMC7276988
